Paper: PMC12148930 (part 3 of 4)
Source: Rummagene, which extracts columns of genes from supplementary tables. Genes are given as human symbols even where the study used another organism, and not in the table's order.

Column: 41593_2025_1943_MOESM2_ESM.xlsx-AS_eMbnl_cDKO-Gene_symbol; 41593_2025_1943_MOESM13_ESM.xlsx-ExtendedDataFig_3e-Gene_symbol_2
Genes (772): AAK1, ABCD4, ABI2, ABI3BP, ACACA, ADAM8, ADAMTS10, ADAMTS6, ADARB1, ADCK5, ADCYAP1R1, ADD3, ADGRG2, AFDN, AGAP1, AGBL2, AGBL3, AHCTF1, AIF1, AK6, AKT1S1, AKTIP, ALG3, ALKBH8, AMOTL2, ANKRD10, ANKRD12, ANKS3, AP1M1, AP5Z1, APBA2, APBB1, APLF, ARHGEF39, ART3, ASPSCR1, ATG13, ATG16L2, ATG4A, ATG4B, ATG4C, ATP13A1, ATP6V0A1, ATP6V1H, ATXN2L, AXIN1, B4GALNT4, BCS1L, BECN1, BEX1, BICC1, BICDL1, BIN1, BIRC5, BLZF1, BMP1, BNIP2, BPNT1, BRSK2, BSCL2, BTBD8, BTRC, CABIN1, CABYR, CACNA1D, CACNA1E, CACNA1G, CADPS2, CAGE1, CAMK2B, CAMK2G, CAMSAP1, CAPN15, CAPZB, CARS1, CASK, CBARP, CBLB, CBS, CBX7, CBX8, CCDC107, CCDC127, CCDC136, CCDC163, CCDC33, CCDC66, CCDC74A, CCDC85A, CCDC88C, CCDC91, CCL25, CCNG2, CCNYL1, CCSER2, CD200R1, CD46, CDC25C, CDK17, CDKN1B, CEACAM1, CECR2, CELSR1, CEMIP2, CENPF, CENPH, CENPT, CENPU, CEP131, CEP72, CERS4, CFAP20, CFAP300, CFAP69, CFAP74, CFB, CHFR, CHM, CHN2, CHST10, CINP, CIPC, CIRSR, CIT, CIZ1, CLASP1, CLCN3, CLEC4D, CLK3, CLK4, CLMN, CMYA5, CNEP1R1, CNOT10, CNOT2, CNTFR, CNTRL, COBLL1, COL4A1, COMMD4, COPG2, COQ4, CORO1B, CPEB1, CPEB3, CPNE1, CPNE8, CPSF1, CPSF4, CPT1C, CPXM1, CRAT, CRCP, CREB1, CREM, CRLS1, CRTC2, CRTC3, CSMD2, CSNK1G3, CTBP2, CTC1, CTDSP1, CWC22, CYP20A1, CYTH4, DBNDD1, DBNL, DCAF11, DCP1B, DCTN1, DDA1, DDI2, DDX42, DELE1, DENND1B, DENND1C, DENND2C, DENND6B, DEPDC1, DEPDC5, DGAT1, DGKD, DGKI, DHRS3, DIAPH2, DIP2A, DLG1, DLG4, DLGAP1, DMD, DMXL2, DNAH8, DNAI3, DND1, DNM1L, DNM2, DNM3, DNPEP, DOCK3, DOCK6, DONSON, DPH7, DSCAM, DST, DTWD1, DVL2, EARS2, EDC3, EEF1AKMT4, EFCAB6, EFNA5, EFR3B, EHBP1L1, EI24, EIF4E, EIF4ENIF1, EIF5A, ELAVL4, ELF2, ENKD1, ENOX1, ENPP3, ENSA, EPHB2, ERC1, ERCC8, ERICH2, ERO1A, ESYT1, ETFDH, EXOC7, F8, FAM193B, FAM204A, FAM227A, FAM229B, FANCG, FANCM, FARSA, FBF1, FBXL6, FBXO48, FCHSD1, FERMT2, FHL2, FHOD1, FKBP7, FLI1, FLNB, FLT3LG, FN1, FNTB, FOCAD, FOXP2, FRYL, FSD1L, FUBP1, FUCA1, FYN, GAA, GALT, GANAB, GAPVD1, GAS2, GATAD2A, GATD1, GFUS, GIGYF2, GIT2, GK5, GLB1L2, GLT8D1, GNB2, GNPAT, GOLGA1, GPATCH8, GPHN, GPM6B, GPX8, GRIA1, GRIK2, GRINA, GRIPAP1, GSS, GTF2I, GTF3C2, GTPBP10, GUF1, HAGHL, HCFC1, HDAC5, HDAC9, HERC2, HERC4, HIPK1, HIRIP3, HMGN2, HNRNPK, HNRNPL, HPS3, HSD17B8, HSF1, HSP90AA1, HTR2C, IBTK, IFFO1, IFI27, IFIT2, IFT46, IFT57, ILK, ING4, INTS11, IQCB1, ITGA6, ITGB3BP, ITPR1, IVNS1ABP, IWS1, IZUMO4, JMJD6, KANSL1L, KANSL3, KAT2A, KAT2B, KAT6B, KCNC2, KCTD17, KCTD3, KCTD9, KHDC4, KHNYN, KIAA1217, KIF1B, KIF1C, KIF20B, KIF21A, KIF24, KIF2C, KIF3A, KIN, KLF8, KLHDC1, KLHDC10, LAS1L, LEKR1, LGR4, LINGO1, LINGO2, LMO7, LRP8, LRRC18, LRRC4C, LRRC51, LRRFIP2, LUC7L, LUC7L2, LYSMD4, LZTR1, MAF1, MAGI1, MALSU1, MAP2K5, MAP3K12, MAP4K2, MAP4K4, MAPK11, MAPK7, MAPKAPK3, MAPT, MARCHF1, MARCHF6, MAST1, MAT2A, MAT2B, MBNL2, MCF2, MCM7, MCOLN1, MDM2, MED20, MED24, MED27, MEIS2, MEN1, METAP1D, METTL16, METTL17, METTL23, METTL25B, MFRP, MFSD11, MIA2, MICAL2, MIEF2, MIER1, MINAR2, MLH3, MLIP, MLYCD, MMP11, MMS19, MPDU1, MPHOSPH9, MROH1, MRPL48, MRPS17, MRPS23, MSH3, MTA1, MTCH1, MTCL1, MTERF2, MTG2, MTMR1, MTUS1, MVK, MYO18A, NAA40, NABP1, NADSYN1, NAP1L4, NBEAL1, NCAPH2, NCOA2, NDOR1, NDST2, NEB, NECAP1, NEK11, NEURL4, NFIB, NFYA, NFYB, NHERF2, NIF3L1, NINJ1, NME4, NME6, NME7, NMNAT1, NNT, NOP56, NPRL3, NR1I3, NRBP2, NRXN2, NRXN3, NTNG1, NTSR2, NUCB1, NUCB2, NUP133, NUP188, NUP35, ORC5, OSBPL5, OSGEP, OTX2, P3H3, PARPBP, PATZ1, PAX6, PAXIP1, PBRM1, PBX1, PBX4, PCED1A, PCGF1, PCNP, PCNT, PDE8B, PDLIM5, PDLIM7, PDRG1, PELI2, PEX5L, PFKFB4, PGGHG, PHF19, PHRF1, PHYKPL, PIEZO2, PIGQ, PIH1D2, PIK3CA, PITPNM1, PITPNM2, PKD1, PLAGL1, PLCB3, PLEKHA5, PLEKHA7, PLEKHG2, PLOD3, PMM1, PNPLA6, PODN, POLDIP3, POLE, POLG, POSTN, POU2F1, POU2F2, PPCDC, PPP6R3, PRADC1, PRDM11, PRDM15, PRDM2, PRDX6, PRKCD, PRKCG, PRND, PRPF3, PRPF38A, PRPSAP2, PRR14L, PSD3, PSMD11, PSTK, PTER, PTK2, PTPN13, PTPRK, PTPRN2, PTPRZ1, PUM2, QTRT1, R3HDM4, RABGGTB, RABL6, RAD54B, RAF1, RALGAPA2, RANBP17, RANGAP1, RAPGEF2, RAPGEF3, RAPGEF6, RAPH1, RASIP1, RASSF7, RBM10, RBM25, RBM26, RBM6, RC3H2, RCBTB2, REL, REPS1, RERE, RGL1, RGS19, RIMS1, RIPK2, RNASEH2A, RNF126, RNF14, RNF25, RNF40, RNF41, RNF44, RNPEPL1, RPS6KC1, RPUSD1, RRAS2, RRBP1, RSRP1, RUNDC3B, RUVBL2, RXYLT1, RYR3, SAR1A, SARAF, SAXO6, SBF2, SCAMP2, SCAMP4, SCARF2, SCN1A, SCN3A, SDE2, SEC61A2, SEMA6A, SEMA6C, SENP8, SEPSECS, SEPTIN4, SERGEF, SGIP1, SH3GL3, SHANK2, SHFL, SIDT2, SIK1, SIK2, SIPA1L1, SIRAL1, SKIC2, SLC11A1, SLC22A17, SLC25A1, SLC25A15, SLC25A16, SLC25A26, SLC29A3, SLC38A6, SLC3A2, SLC44A1, SLC4A5, SLC66A1, SLC7A3, SLC8A1, SLC8A3, SLC9A1, SLF2, SMARCC2, SMOC1, SMYD2, SNAPC4, SNTB1, SNX15, SNX19, SNX29, SNX32, SOCS6, SORBS1, SORBS2, SORCS3, SOX5, SPAG9, SPCS1, SPEF2, SPG11, SPIDR, SPSB3, SQLE, SRCAP, SRPK2, SSBP2, SSR1, STAMBPL1, STAP2, STARD9, STAU1, STIL, STK16, STRADA, STX18, STX1A, STX6, STXBP5, SUGP2, SUMF2, SUN1, SV2A, SYF2, SYNE1, SYNRG, SYT7, TACC1, TBC1D14, TBC1D17, TBC1D22B, TCF12, TCF7L2, TDP2, TECR, TEN1, TET1, TEX26, TEX30, TEX9, TFDP2, TFE3, TGFB1I1, THAP2, THAP7, THBS3, TJP1, TLE2, TMED1, TMED4, TMED9, TMEM214, TMEM232, TMEM234, TMEM245, TMEM255A, TMEM258, TMEM44, TNC, TNRC6B, TOMM5, TOP3B, TPRA1, TRAF3, TRAF7, TRAFD1, TRAPPC11, TRAPPC9, TRDMT1, TRIM41, TRIM46, TRIM9, TRMT1L, TRMT2A, TRNT1, TSGA10, TSLIG3C, TSR1, TTBK1, TTC19, TTC39B, TTLL7, TUBGCP3, TUBGCP4, TUFM, TULP4, TUT1, TYRO3, U2AF1, U2AF1L4, UBE2V1, UBQLN4, UCK2, UFC1, UNC119, UNC13B, USE1, USF1, USF3, USP19, USP29, USP31, USP35, USP36, UTRN, VAC14, VKORC1L1, VPS13C, VPS39, VRK1, VTI1A, VWA8, WASF3, WBP11, WDFY1, WDR17, WDR45, WIPI2, WIZ, WNK1, XIAP, XPA, XRCC1, YBX3, YIPF2, ZBP1, ZBTB49, ZC3H7A, ZDBF2, ZDHHC5, ZEB1, ZFR2, ZMIZ2, ZNF276, ZSCAN12, ZSCAN26, ZSWIM8

Column: 41593_2025_1943_MOESM2_ESM.xlsx-AS_Mbnl_DKD_CAD-Gene_symbol; 41593_2025_1943_MOESM7_ESM.xlsx-Fig_5a-Gene_symbol; 41593_2025_1943_MOESM15_ESM.xlsx-ExtendedDataFig_5a-Gene_symbol
Genes (1382): A4GALT, AASDH, ABCB9, ABCD3, ABCD4, ABHD14A, ABI1, ABL2, ABLIM1, ABLIM2, ABLIM3, ABRAXAS1, ABTB1, ACBD6, ACIN1, ACLY, ACOT11, ACSL4, ACTL6B, ACY3, ADAM15, ADAM23, ADAM33, ADAM8, ADCYAP1R1, ADD1, ADD3, ADGRB1, ADGRB2, ADGRB3, ADGRE5, ADGRL2, AEBP2, AFDN, AFF4, AFMID, AGAP1, AGBL5, AGER, AGRN, AGTPBP1, AHNAK, AIFM1, AIG1, AIM2, AKAP13, AKAP9, ALKBH3, ALMS1, ANAPC10, ANAPC5, ANK2, ANK3, ANKRD11, ANKRD16, ANKRD24, ANKRD27, ANKS1A, ANXA7, AP1M1, AP3M1, AP5M1, APBB3, APH1B, APLF, APP, ARAP1, ARB2A, ARFGAP1, ARFGEF2, ARFIP1, ARFRP1, ARHGAP12, ARHGAP17, ARHGAP19, ARHGAP32, ARHGAP39, ARHGEF10L, ARHGEF11, ARHGEF12, ARHGEF39, ARHGEF40, ARHGEF7, ARID1B, ARID5A, ARMC9, ARMCX1, ARMH4, ARPC2, ARRB1, ARSB, ASAP1, ASB7, ASH2L, ASPHD2, ASTN2, ATAT1, ATF7IP, ATG16L1, ATOSB, ATP11B, ATP11C, ATP13A3, ATP2A3, ATP2B4, ATP2C1, ATP5F1B, ATP5MF, ATP5PB, ATP6V1F, ATP6V1H, ATP8A1, ATP8B3, ATP9B, ATPSCKMT, ATRNL1, ATXN2L, ATXN3, ATXN7L2, AUTS2, AZIN1, AZIN2, B3GALT1, B4GALNT4, BABAM2, BAHCC1, BAP1, BATF3, BAZ2A, BAZ2B, BBS9, BBX, BCAS1, BCHE, BCL9L, BCOR, BEND4, BET1L, BICD1, BICD2, BICDL1, BICRA, BID, BIN1, BIRC6, BMP1, BMP2K, BNC2, BNIP2, BOD1L1, BORA, BPNT1, BPTF, BRPF3, BRSK2, BTF3L4, BTRC, BZW1, C2CD5, C8G, CACNA1A, CACNA1C, CACNA2D2, CACNB1, CAD, CADM1, CALU, CAMK2D, CAMK2G, CAMKK1, CAMKV, CAMSAP1, CAMSAP3, CAMTA2, CAPN15, CARF, CARMIL1, CARMIL3, CARS1, CARS2, CASK, CASP2, CATSPER2, CBFA2T3, CBLL1, CBX3, CCDC137, CCDC163, CCDC171, CCDC191, CCDC32, CCDC33, CCDC38, CCDC61, CCDC62, CCDC74A, CCDC82, CCDC92, CCDC9B, CCNL1, CCSER2, CCT2, CD46, CD47, CD99L2, CDC37L1, CDC42BPA, CDC7, CDCA2, CDIPT, CDK20, CDK5RAP2, CDK8, CDKL3, CEBPZ, CELF1, CELF2, CELF6, CELSR3, CEP152, CEP164, CEP170, CEP295, CEP44, CEP55, CEP57L1, CEP63, CEP89, CERS4, CERS5, CERS6, CFAP126, CFAP210, CFAP46, CFTR, CHAF1A, CHD5, CHGB, CHMP3, CHN1, CHN2, CHPT1, CHRD, CIAO3, CIART, CINP, CIZ1, CKAP5, CLASP1, CLASRP, CLCC1, CLDND1, CLEC18A, CLIP1, CLK3, CLK4, CLSTN1, CLTA, CLUH, CLVS1, CMBL, CNTRL, COL11A2, COL13A1, COL16A1, COL28A1, COQ6, COQ8A, CORO7, COX19, CPAP, CPEB4, CPLANE1, CPSF6, CPT1B, CRB2, CREBBP, CREBRF, CREM, CRTC3, CSE1L, CSF1, CSK, CSNK1D, CSNK1G1, CSNK1G3, CSTF2, CTC1, CTDP1, CTIF, CTNNA2, CTPS2, CTTN, CYB561, CYFIP1, CYRIB, CYTH2, DAAM2, DAP3, DCLK2, DCTD, DCTN4, DDA1, DDHD1, DDX47, DDX5, DDX51, DDX55, DEDD2, DENND1A, DENND6B, DEPDC5, DEXI, DGKH, DGKI, DGUOK, DICER1, DIP2B, DIS3L2, DLG1, DLG2, DLGAP4, DLGAP5, DMAC2L, DMPK, DMTF1, DNAH1, DNAJB2, DNAJC11, DNAJC13, DNAJC18, DNAJC25, DNASE1L1, DNHD1, DNM1, DNM1L, DNM2, DNMT3A, DOCK10, DOCK6, DOCK7, DOCK9, DOT1L, DPF1, DRAM2, DSCAM, DST, DTL, DTNB, DTNBP1, DTX2, DVL1, DYNC1I2, EDA, EDIL3, EEF1D, EEIG1, EFEMP2, EHMT1, EIF4A2, EIF4E, EIF5, EIF5A, ELAVL2, ELF2, ELMO2, ELP4, EMC1, EMC9, EME2, EMID1, EML4, EML5, ENAH, ENDOV, ENO4, ENOX1, ENOX2, ENTPD2, ENTR1, EPB41, EPB41L2, EPB41L3, EPN1, EPN2, EPS15, EPS15L1, ERC2, ERCC4, ERCC8, ERN1, ESCO1, ESPN, ESS2, ETNK2, ETV6, EVI5, EXO1, EXOC6B, EXOSC1, EXOSC2, EXT1, EXT2, EYA1, EYA3, EZH1, EZH2, FAHD2A, FAIM, FAIM2, FAM133B, FAM135A, FAM13B, FAM156A, FAM168A, FAM168B, FAM178B, FAM193B, FAM219B, FAM227A, FAM229B, FAM234A, FAM53C, FANCD2, FANK1, FARS2, FAT1, FBXL2, FBXO25, FBXO34, FBXW11, FBXW2, FER, FGD2, FGFR1, FGFR1OP2, FGGY, FHIP1B, FHL1, FIBP, FIGN, FKBP1A, FKBP5, FKBP7, FKTN, FLNB, FLT3LG, FMNL2, FN1, FNBP1, FNDC3A, FOLR1, FOXP1, FOXRED1, FRMD4A, FRYL, FUT8, FUZ, FXR1, GAB1, GALNT1, GARIN5A, GARNL3, GATAD2A, GCAT, GCFC2, GFPT1, GGCX, GGT5, GGTA1, GIGYF2, GIN1, GIT2, GK5, GLRX2, GMEB2, GNAQ, GNAS, GNAT2, GNAZ, GNPDA2, GOLGA2, GOLGA4, GOLIM4, GOLT1B, GOPC, GPATCH2L, GPBP1, GPHN, GPR137, GPR19, GPR68, GPRASP2, GPSM2, GRIK4, GRIN1, GRIPAP1, GRTP1, GSN, GSPT2, GTF2IRD1, GTPBP3, GTPBP8, GTSF1, H3-3A, HACD3, HACL1, HARS2, HCFC1, HDAC3, HDAC7, HDAC9, HDGFL3, HEATR5A, HECTD1, HERC3, HIRIP3, HIVEP2, HMGA1, HMGCS1, HMGN1, HMGN3, HMGXB4, HNRNPA3, HNRNPC, HNRNPD, HNRNPDL, HNRNPH1, HNRNPM, HOXA1, HP1BP3, HPF1, HSD17B12, HSD3B7, HSF1, HSF2, HSPA4, HUWE1, ICOSLG, IDH1, IDUA, IFFO1, IFT122, IFT88, IGSF3, IGSF9, ILF3, IMMP1L, IMMT, INCENP, INF2, INO80, INO80E, INPP4A, INTS6L, INTS8, INTU, IP6K1, IP6K2, IQSEC2, IRAG1, IRAK1, IREB2, ISCA1, ITGA6, ITGB1BP1, JAG2, JAKMIP2, JMJD1C, JMJD6, KALRN, KANSL1, KANSL1L, KAT5, KAT7, KCNC3, KCNQ2, KCTD2, KDM4C, KGD4, KIDINS220, KIF13A, KIF15, KIF1B, KIF1C, KIF20A, KIF21A, KIF2A, KIF3A, KIFAP3, KIFC3, KLC1, KLF5, KLHDC1, KLHDC4, KLHL24, KMT2C, KTN1, KYAT1, LCA5, LCORL, LEF1, LETM2, LGALS9, LGI3, LIMCH1, LIME1, LIMK1, LIN52, LLGL2, LMF1, LPIN1, LRCH3, LRP11, LRP12, LRP8, LRRC20, LRRC27, LRRC28, LRRC40, LRRC49, LRRFIP2, LSM14B, LSM7, LUC7L, LUC7L2, LYRM1, LZIC, MACO1, MACROD1, MACROH2A1, MADD, MAGI1, MAGI3, MAMDC2, MAML2, MAN2C1, MAP2, MAP2K4, MAP3K4, MAP3K7, MAP4, MAP4K4, MAP6, MAPK10, MAPK14, MAPK7, MAPK8, MAPK8IP3, MAPKAP1, MAPKAPK5, MAPRE2, MAPRE3, MAPT, MARCHF8, MARK2, MARK3, MAST2, MAST4, MAT2A, MATK, MBD5, MBNL1, MBNL2, MBTD1, MBTPS2, MCPH1, MCTS1, MCUB, MDM2, MEAF6, MED1, MED12L, MED15, MED23, MEF2A, MEIS1, MEN1, METTL13, METTL16, METTL25, MFF, MFSD2B, MGA, MGAT1, MGRN1, MIA2, MICAL3, MICALL1, MICU3, MINDY3, MINK1, MIPOL1, MKNK1, MKS1, MLH1, MLLT10, MMP11, MNAT1, MOB1B, MOK, MORF4L1, MOV10, MPDU1, MPDZ, MPHOSPH9, MPPE1, MPRIP, MPV17, MPZL1, MRPL30, MRPL33, MRRF, MSI2, MTA1, MTA3, MTERF3, MTF2, MTFR1, MTG2, MTMR12, MTRR, MTSS1, MTUS1, MVB12A, MVK, MYG1, MYL6, MYNN, MYO18A, MYO9A, MYO9B, MYT1, MYT1L, MZF1, NAA16, NADSYN1, NAP1L4, NAPB, NAPG, NARS1, NARS2, NASP, NAT9, NAV3, NBEAL1, NCAM1, NCBP1, NCKAP1, NCKIPSD, NCOR1, NCOR2, NDRG4, NDUFS1, NEBL, NECAP2, NF2, NFASC, NFAT5, NFATC4, NFIC, NFIX, NFRKB, NFYA, NHERF2, NHLRC2, NIN, NIPA2, NIPAL3, NKAIN4, NKTR, NMD3, NME2, NME6, NMI, NMRK1, NMT2, NOP56, NPHS1, NPM1, NR1H2, NR2F6, NR4A2, NR4A3, NR6A1, NRCAM, NRG4, NRIP1, NRXN1, NSFL1C, NSMCE2, NSUN3, NSUN4, NT5C2, NTAQ1, NTM, NUDT13, NUDT21, NUMA1, NUMB, NXPE4, OBSL1, OCRL, ODF2L, OGFOD1, OGFOD2, OGG1, OPTN, ORC5, OSBPL9, OSGEP, OSGEPL1, OXR1, P3H1, PACS2, PACSIN3, PAFAH2, PAIP2, PALM, PANK1, PANK2, PAQR3, PARG, PARP2, PARVG, PATE2, PAX5, PAXBP1, PAXX, PBK, PBRM1, PBX1, PCBP2, PCBP3, PCCA, PCDH15, PCM1, PCMTD1, PCNT, PCP2, PCYOX1L, PDE10A, PDE2A, PDE7A, PDGFC, PDP1, PDPR, PECAM1, PEX2, PEX26, PFKP, PGAP2, PGAP6, PHACTR1, PHACTR2, PHC3, PHF20, PHF20L1, PHF21A, PHIP, PHKA2, PHKG2, PHLDB1, PHTF1, PHYHD1, PICALM, PIDD1, PIEZO1, PIGL, PIGQ, PIKFYVE, PIP4K2A, PIP5K1C, PIR, PISD, PITPNM2, PKIG, PKM, PKNOX1, PKP4, PLA2G6, PLAA, PLCH1, PLD1, PLD2, PLEKHA6, PLEKHA7, PLEKHA8, PLOD2, PLPP1, PLS3, PNISR, PNPLA7, POC1A, POC1B, POLA2, POLB, POLG, POLH, POLK, POLR3C, POMT1, POU2F2, PPCDC, PPFIA1, PPFIBP1, PPFIBP2, PPHLN1, PPIE, PPIF, PPIH, PPIP5K2, PPP1CC, PPP1R12A, PPP1R26, PPP2R5C, PPP3CC, PPP6R2, PPP6R3, PPRC1, PRDM2, PRICKLE1, PRKCA, PRKD3, PRKDC, PRODH, PROSER2, PRPF40B, PRPSAP2, PRRC2B, PRRG2, PRUNE2, PSMA3, PSME3IP1, PSPH, PSTK, PSTPIP1, PTBP1, PTDSS2, PTGES3L, PTK2, PTPN13, PTPN4, PTPRG, PTPRM, PTPRS, PTS, PUM1, QRICH1, QSOX2, QTGAL, R3HDM1, R3HDM2, RAB11FIP3, RAB12, RAB36, RAB4B, RAB5A, RACGAP1, RAD18, RAD52, RAD9A, RALGAPA1, RALGAPB, RANBP3, RAP1GAP, RAPGEF1, RAPGEF3, RAPGEF6, RAPH1, RASA2, RASAL2, RASGEF1A, RASGRP2, RBCK1, RBFOX1, RBFOX2, RBM25, RBM26, RBM41, RBM43, RBMS3, RCC1L, RCE1, RECK, REEP6, RELCH, REM2, REPS1, RERE, REV1, RGS12, RHOA, RHPN1, RIGI, RIMBP2, RIMKLA, RIMS1, RIMS2, RIOK1, RIPK2, RNF10, RNF111, RNF121, RNF123, RNF13, RNF152, RNF214, RNF215, RNF24, RNF31, RNF32, RNFT2, RNPEPL1, RNPS1, RPAIN, RPL10A, RPL12, RPL13A, RPL22L1, RPL30, RPL36, RPRD1B, RPS12, RPS20, RPS24, RPS4X, RPS6KB1, RPS6KB2, RPTOR, RPUSD3, RRP1B, RSBN1L, RSRC2, RTBDN, RTCA, RTEL1, RTKN2, RTN4, RTN4IP1, RUSC1, SAFB2, SAMHD1, SASH1, SAT2, SAXO4, SAXO6, SBF1, SBF2, SCAF4, SCAI, SCAMP2, SCARB1, SCARF2, SCLT1, SCMH1, SCN1B, SCN2A, SCN9A, SCUBE1, SCYL1, SEH1L, SELENOO, SEMA3F, SEMA6C, SENP1, SENP5, SENP6, SEPTIN11, SEPTIN4, SEPTIN6, SERP2, SERPINF1, SFT2D2, SGIP1, SGMS1, SH2B1, SH2D6, SH3BGR, SH3GLB1, SH3GLB2, SH3PXD2A, SHISA7, SHTN1, SIPA1, SIPA1L3, SLAIN2, SLC10A7, SLC12A8, SLC17A9, SLC22A23, SLC22A5, SLC24A2, SLC25A12, SLC25A14, SLC25A25, SLC25A26, SLC25A38, SLC25A40, SLC25A53, SLC29A1, SLC29A3, SLC30A5, SLC35B1, SLC35B3, SLC35F5, SLC37A3, SLC38A3, SLC39A11, SLC39A14, SLC39A3, SLC44A2, SLC46A3, SLC4A1AP, SLC4A3, SLC7A4, SLC7A7, SLFN12, SLIT2, SLMAP, SLTM, SLX1B, SLX4IP, SMARCA2, SMARCAD1, SMARCD1, SMG7, SMPD4, SNAP23, SNAP91, SNAPC3, SND1, SNPH, SNRK, SNTG1, SNX12, SNX17, SNX29, SNX32, SNX5, SOBP, SOCS2, SOCS7, SON, SORBS1, SORBS2, SPAG9, SPICE1, SPINT2, SPNS1, SPOPL, SPTAN1, SRCAP, SRCIN1, SRGAP3, SRP19, SRPK1, SRPK2, SRSF10, SRSF2, SRSF7, SSBP2, SSBP3, ST3GAL3, ST6GALNAC6, ST7, STAT3, STIM1, STMN1, STRADA, STRN3, STXBP5, SULT4A1, SULT6B1, SUMF1, SUMO2, SUN1, SURF1, SWAP70, SYN3, SYNCRIP, SYNE1, SYNE2, SYNJ1, SYNJ2, SYNRG, SYT1, SYT14, SYT7, TAB3, TACC2, TAF1D, TANGO2, TANK, TARBP1, TARDBP, TARS2, TASOR, TATDN1, TBC1D13, TBC1D14, TBC1D19, TBC1D23, TBC1D24, TBC1D9B, TBCD, TBL1XR1, TBP, TCAF1, TCAIM, TCEA2, TCF3, TCF7L2, TCP1, TEAD1, TEAD3, TEC, TECPR1, TECPR2, TENM4, TERF2, TFB2M, TFDP2, TFPI, TFRC, TGFB1I1, THAP7, THOC1, THOC2, THRA, THUMPD2, TIA1, TIAL1, TJAP1, TJP1, TLCD3B, TLE3, TLK2, TLR4, TM2D3, TMBIM1, TMCC1, TMEM106A, TMEM131L, TMEM134, TMEM143, TMEM161B, TMEM163, TMEM176B, TMEM179B, TMEM184B, TMEM234, TMEM25, TMEM67, TMEM82, TMEM87B, TMTC4, TMUB2, TNIK, TNIP1, TNK2, TNRC18, TNRC6B, TOGARAM1, TOM1L2, TOR1AIP2, TPCN2, TPD52, TPD52L2, TPK1, TPM1, TPRKB, TPX2, TRA2B, TRAF7, TRAFD1, TRAPPC6B, TRERF1, TRIM24, TRIM33, TRIM66, TRIP10, TRIT1, TRMT11, TRNAU1AP, TRPC1, TRPM5, TRRAP, TSC22D2, TSKU, TSPAN32, TTC13, TTC14, TTC28, TTC3, TTLL13, TTLL3, TTLL7, TUT4, TXNRD2, TYK2, UAP1, UBAP2, UBE2B, UBE2F, UBE2G1, UBE2J2, UBL7, UBN1, UBR2, UBR4, UGGT2, UHRF2, UIMC1, ULK4, UNC79, UPF3B, UQCC1, URGCP, USE1, USH1C, USO1, USP1, USP2, USP24, USP29, USP33, USP45, USP48, VARS2, VEGFA, VEGFB, VPS11, VPS13D, VPS33B, VPS39, VPS53, VPS9D1, VRK1, VWA5B2, VWA7, WASF2, WASF3, WASHC4, WBP1, WDFY2, WDFY3, WDR45, WDR54, WDR73, WDR89, WIZ, WNK1, WNK2, XIAP, XPO1, XPO4, XPR1, YBX3, YTHDC1, ZBTB18, ZBTB20, ZBTB37, ZC3H7A, ZCCHC17, ZDHHC1, ZDHHC16, ZDHHC3, ZDHHC4, ZEB1, ZFAND1, ZFAND3, ZFAND6, ZFAT, ZFP1, ZFYVE28, ZKSCAN5, ZMYM4, ZNF112, ZNF219, ZSCAN21, ZSWIM9

Column: 41593_2025_1943_MOESM2_ESM.xlsx-AS_Srrm_DKD_N2a-Gene_symbol; 41593_2025_1943_MOESM8_ESM.xlsx-Fig_6d-Gene_symbol; 41593_2025_1943_MOESM16_ESM.xlsx-ExtendedDataFig_6b-Gene_symbol
Genes (648): AAK1, ABCA7, ABI1, ABI2, ABLIM2, ACACA, ACBD5, ACCS, ACSL4, ACTN2, ADAM23, ADAMTS6, ADCY7, ADD1, ADD3, ADGRL1, ADGRL2, AFTPH, AGAP1, AGBL3, AGFG2, AGRN, AIFM1, AKAP3, ALG13, ALG6, ALKBH6, AMN1, ANGPT4, ANK2, ANK3, ANKRD45, ANXA9, AOPEP, AP1S2, AP4E1, APBB1, APBB2, APP, ARFGAP1, ARFIP1, ARHGAP12, ARHGAP21, ARHGAP23, ARHGAP4, ARHGEF40, ARMC2, ARMC9, ARMCX1, ARRB1, ARTN, ARVCF, AS3MT, ASAP1, ASAP2, ASCC3, ASPH, ASTE1, ATL1, ATL2, ATOSB, ATP2C1, ATP6V0A1, ATP6V1G2, ATP8B3, ATP9B, B3GALT1, B4GALT7, BAK1, BBOF1, BBS9, BBX, BCAS1, BCOR, BCORL1, BEX1, BIN1, BRD3, BSDC1, BTBD19, BTBD8, BZW2, CACNA1A, CACNA1C, CACNA1G, CACNB1, CACNG7, CADM1, CALD1, CAMSAP2, CAMTA1, CAMTA2, CARF, CARM1, CASK, CATSPER2, CATSPERD, CCDC137, CCDC15, CCDC186, CCDC191, CCDC30, CCDC33, CCDC77, CCL25, CDAN1, CDC42BPA, CDHR5, CDK19, CELSR3, CEP57L1, CERS6, CFAP46, CFAP61, CFAP97D2, CHCHD3, CHM, CHPT1, CKAP5, CLASP1, CLASP2, CLCN5, CLIP1, CLTA, CNTRL, COL4A1, CORO6, CPEB2, CPEB3, CPEB4, CPNE1, CRACR2B, CREBL2, CSAD, CSF1, CSTF2, CTC1, CTNNAL1, CTTN, DAAM1, DAP3, DCLK2, DCTN1, DCTN4, DDHD1, DDX3X, DEDD, DEF8, DENND6B, DFFB, DHODH, DLG1, DLST, DNAL4, DND1, DNHD1, DNM1, DNM1L, DNM2, DOCK11, DOCK4, DOCK7, DOCK9, DOP1A, DPP7, DSCC1, DST, DYNC1I2, DYNC2H1, DYSF, ECHDC2, EEF1D, EEFSEC, EFCAB7, EFR3B, EHBP1, EHMT1, EHMT2, EIF4G1, EIF4G3, ELMO2, ELMOD3, EMC1, EMID1, EML5, ENO1, ENOX2, ENTR1, EP400, EPB41, EPB41L1, EPB41L2, EPB41L3, EPG5, ERC1, ERGIC3, EWSR1, FAIM, FAM120C, FAM135A, FAM204A, FAM241A, FAM3A, FANCL, FARS2, FASTKD2, FAT1, FBF1, FBXL3, FBXO25, FBXO34, FCGRT, FDXR, FES, FGFR1, FGFR3, FOLR1, FRMD4A, FRY, FRYL, FSD1L, FTO, FYTTD1, G3BP1, GABBR1, GARIN5A, GBA2, GCLC, GEMIN7, GIGYF2, GIT1, GIT2, GLMP, GLS, GLT1D1, GNAS, GOLGA2, GOPC, GOSR2, GPATCH2, GPATCH8, GRAMD1A, GRIP1, GRIPAP1, GTPBP3, GTSF1, HERC4, HMGA1, HMGN3, HNRNPDL, HSD3B7, HSF4, HSPA8, HUWE1, IFFO1, IL17RC, IL3RA, INCA1, INO80E, INTS2, INVS, IPO11, IPO8, IRF7, ITGA6, ITPR1, JADE2, JTB, KATNAL2, KCNAB2, KCNQ2, KCNQ5, KCTD17, KIAA1217, KIF13A, KIF1B, KIF3A, KLC1, KLC2, KRI1, KRIT1, L1CAM, LAYN, LCA5, LCOR, LCORL, LGALS4, LHFPL4, LIN52, LIN9, LINS1, LLGL2, LMAN2L, LMBR1, LOXL3, LRCH3, LRRC27, LRRC73, LYAR, LYN, LYSMD4, MACF1, MAD1L1, MADD, MAFG, MAML2, MAP2, MAP3K4, MAP4K2, MAP4K4, MAPK8, MAPK8IP3, MAPT, MARCHF8, MARK2, MAST2, MBP, MCPH1, MEAF6, MED15, MED21, MED24, MEF2A, MEF2D, METTL16, MFF, MFSD6, MINDY1, MINDY3, MINK1, MLLT10, MMADHC, MON2, MPP3, MPZL1, MRPL23, MRPL33, MRPL4, MRPL55, MRPS35, MSANTD2, MSH5, MTCH2, MTF2, MTFR1, MUL1, MYCBP2, MYEF2, MYL6, MYO18A, MYO19, MYO1B, MYO5A, MYO9B, NABP1, NADSYN1, NAP1L4, NAPB, NAV1, NBEA, NBR1, NCKAP1, NCOA6, NCOR1, NCOR2, NDFIP2, NDUFB5, NECAP2, NEO1, NES, NF2, NPNT, NPTN, NR1H2, NRBP1, NRCAM, NRDC, NSMF, NSUN3, NTRK1, NUDT13, NUP42, NWD1, OBSCN, ORMDL2, OSBPL9, OXR1, P3H1, P4HA2, P4HA3, PACSIN2, PACSIN3, PALB2, PAN2, PARP6, PAX5, PAXX, PBXIP1, PCBP3, PCGF6, PCMTD1, PCSK4, PECAM1, PEX14, PHACTR2, PHF1, PHF21A, PHF21B, PHLDB1, PHTF1, PHYHD1, PICALM, PKD1, PKM, PLD1, PLEKHA6, PLEKHA7, PLEKHG4, PNKP, POFUT2, POLR3GL, POMGNT2, POU2F2, PPFIA1, PPIL2, PPP1R9A, PPP3CB, PRELID3B, PRKAG1, PROM1, PRPF40A, PRPF40B, PRUNE2, PRX, PSAP, PSMD14, PSME2, PSME3IP1, PTGR2, PTK2, PTPRF, PTPRS, PTPRU, PUM2, PUS7, QDPR, QTMAN, RAB3GAP1, RACGAP1, RAD52, RAPGEF2, RAPGEF6, RAPH1, RBM4, RCBTB1, RCC1, RCE1, REEP6, RESF1, REV1, RIMS2, RINT1, RNF112, RNF14, RPAP1, RPS24, RPS6KA5, RPS6KB1, RRAGB, RRP1B, RSPH10B, RSRP1, RTEL1, RUBCN, RUFY3, SAMD13, SBF2, SBNO2, SCARB1, SCN2A, SCRN3, SDHB, SDK2, SEC24C, SEMA6C, SENP6, SETX, SEZ6, SFT2D1, SGCE, SGIP1, SGMS1, SGO1, SH3GLB1, SH3GLB2, SH3PXD2A, SHANK2, SIDT2, SKIC2, SLBP, SLC15A4, SLC19A2, SLC22A15, SLC22A17, SLC25A22, SLC25A26, SLC25A37, SLC25A38, SLC25A45, SLC25A53, SLC29A3, SLC35H1, SLC36A1, SLC37A3, SLC38A10, SLC38A6, SLC9A5, SLF2, SLIT2, SMYD4, SNAP23, SNAP25, SNAP91, SNRK, SNX14, SNX21, SOCS2, SORBS1, SPAG9, SPATA2, SPEG, SPTAN1, SRC, SRGAP1, SRGAP3, SRR, SRRM1, SSBP3, SSC4D, SSR1, SSX2IP, ST7, STAC3, STRADA, STRN3, STX16, STYX, SUCO, SUN1, SURF1, SYNGAP1, SYNJ1, SYNJ2, SYNRG, SYTL3, TAF15, TARS2, TBC1D10C, TBC1D4, TBCE, TBP, TCF7L2, TEAD1, TECPR1, TECPR2, TENM3, TENM4, TFDP2, TFPI, TG, THAP7, TJAP1, TMBIM6, TMEM143, TMEM164, TMEM179B, TMEM184B, TMEM234, TMEM38A, TMEM67, TMEM68, TNFSF13B, TNIK, TNIP1, TNNT2, TNNT3, TNRC6A, TPD52, TPD52L2, TPM2, TRERF1, TRIM9, TRIP12, TRIT1, TRPM3, TRRAP, TSPAN7, TTC14, TTC27, TTLL3, TVP23A, TXNRD2, TYW1, UBA3, UBE2D1, UBE2F, UBE2J2, UBE3B, UBR4, UNC119, UNC13A, UNC13C, UNC5C, UQCC1, URGCP, USP38, UXS1, VAT1L, VAV2, VDAC3, VGF, VPS13C, VPS13D, VPS8, VTI1A, WASF3, WDPCP, WDR35, WDR45B, WDR74, WDSUB1, YAF2, YWHAE, ZBTB38, ZBTB43, ZBTB49, ZCCHC17, ZCRB1, ZDHHC20, ZFAT, ZFYVE27, ZMYM1, ZMYM3, ZMYND12, ZMYND8, ZNRF1, ZRANB2, ZSCAN29

Column: 41593_2025_1943_MOESM5_ESM.xlsx-Fig_3e-SFARI
Genes (61): AGAP1, APBA2, APBB1, BICDL1, BRSK2, BTRC, CACNA1D, CACNA1G, CADPS2, CASK, CCDC91, CLASP1, DEPDC5, DIP2A, DLG1, DLG4, DLGAP1, DMD, DMXL2, DSCAM, DST, EIF4E, EPHB2, FOXP2, GAS2, GPHN, GRIA1, GTF2I, HCFC1, HNRNPK, ITPR1, KAT6B, LAS1L, LRRC4C, LZTR1, MAPT, NCAPH2, NRXN2, NRXN3, NTNG1, PAX6, PBX1, PHRF1, RANBP17, RERE, RIMS1, RNF25, SCN1A, SIK1, SLC7A3, SMARCC2, SOX5, SRCAP, STX1A, SYNE1, TCF7L2, TNRC6B, TOP3B, TRAF7, TRAPPC9, TSLIG3C

Column: 41593_2025_1943_MOESM5_ESM.xlsx-Fig_3e-MSSNG-2017
Genes (7): CLASP1, DMD, DSCAM, NRXN3, SMARCC2, TCF7L2, TNRC6B

Column: 41593_2025_1943_MOESM5_ESM.xlsx-Fig_3e-MSSNG-2022
Genes (10): APBB1, BRSK2, DLG4, EIF4E, PBX1, PSMD11, SMARCC2, SOX5, TCF7L2, TRAF7

Column: 41593_2025_1943_MOESM8_ESM.xlsx-Fig_6f-Gene_symbol
Genes (32): ABI1, ANK2, ARFGAP1, ARRB1, CADM1, CAMTA2, CASK, CELSR3, CERS6, CKAP5, CLASP1, DCLK2, DCTN4, DST, EML5, FBXO25, IFFO1, KIF3A, MAPK8IP3, MAST2, MINK1, NCKAP1, PICALM, PTPRS, SH3GLB2, SLIT2, SORBS1, SPAG9, TJAP1, TMEM184B, UBR4, URGCP

Column: 41593_2025_1943_MOESM11_ESM.xlsx-ExtendedDataFig_1c-Gene_symbol
Genes (136): ABCC8, ABCG1, ACADVL, ACTL6B, ADD1, ADGRD1, ALDH3B1, ALS2CL, APEX1, ARHGAP9, ATG16L2, ATR, ATRIP, AZIN2, BAIAP2L2, BAP1, BAX, BPHL, CAMK1, CARD19, CASP1, CC2D1B, CCDC14, CCDC159, CCN1, CEP290, CERT1, CFB, CHRD, CIRBP, CLCN7, CLK3, CLK4, COL20A1, CPSF7, CPT1C, CSNK1D, CYTH4, DCXR, DET1, DPH1, DSN1, EIF4A2, EWSR1, FAHD2B, FANK1, FNBP1L, GALE, GBGT1, GSAP, GTPBP3, HAAO, HAGHL, HCFC1R1, HDAC6, HDAC7, HERPUD2, HLA-C, HLA-DOB, HNRNPH1, IKBKB, IL17RC, ILF3, INTS6L, IRF5, ITGA3, ITGAX, KCNH8, KCNMA1, KIAA1217, L3MBTL1, LARS1, LST1, MICAL1, MICALL2, MINK1, MUTYH, MXRA8, MYD88, MYH11, NAA25, NME4, NPHP4, NT5C, OXSM, PAXX, PDHB, PIAS3, PILRB, PLCD4, PLEKHH2, POLM, PPFIA4, PPIE, PPP2R5D, PRC1, PRICKLE4, PTPRS, RAB11FIP1, RAB26, RAP1GAP, RASGRP4, RELA, REPS1, RGS1, RNF123, RPAP1, RPS24, RPS6KB2, RPS6KL1, RPS9, SCART1, SETD4, SF3B1, SHKBP1, SHMT2, SLC11A1, SLC16A11, SLC25A39, SLC47A1, STARD5, SZT2, TBC1D20, TCF7, TEFM, THOC1, TM7SF2, TMEM80, TMEM91, TMEM94, TOX4, TRMT1, USHBP1, UVSSA, WDR46, ZNF662

Column: 41593_2025_1943_MOESM11_ESM.xlsx-ExtendedDataFig_1j-Gene_ID
Genes (177): ABCC8, ABL2, ADCY1, ADCY3, AIF1L, AKAP11, ALDH3B1, APAF1, ARHGEF40, ATF5, ATG10, ATG13, ATXN3, BMF, BORA, BTN3A3, C19orf12, CCAR1, CCDC77, CDC27, CELF1, CELF3, CEP290, CERT1, CHCHD6, CHST10, CLHC1, CLK2, CMC2, COBLL1, CSPP1, DAG1, DBN1, DCLRE1C, DDX41, DEPDC5, DHDH, DHRS11, DYRK1A, EED, EIF4G1, ELMO2, ENOX2, ERCC8, ESRRG, ETF1, EXO5, FOXN3, FPGT, GALNT11, GCNT1, GIT2, GPR180, GPRASP3, GRB10, GUK1, HELB, HES4, HSPBP1, IFI44, IFT80, IL17RA, IQSEC2, JMJD7-PLA2G4B, KATNIP, KCTD9, KIAA1549, KIAA1671, LCORL, LIMK2, LYPLAL1, MARK2, MCM9, MECR, MEGF11, MGAT5B, MPI, MRRF, MSRB3, MYLK, NAA60, NDUFAF6, NECAB2, NEURL4, NME6, NRIP1, NUDT8, OSBPL6, OSGEPL1, PDCD6, PDE4DIP, PDXK, PGM3, PLEKHG3, PMF1, POGLUT1, PPP2R2B, PRDM2, PRPS2, PSMD2, RAD51AP1, RANBP2, RBM12B, RFT1, RHOT1, RHOT2, RNF121, RNF44, RTN2, RWDD2B, SAMD9L, SGCE, SH2B1, SH3BP2, SIRT2, SLC12A4, SLC25A29, SLC2A11, SLC4A7, SLCO1A2, SMAD9, SMG7, SNRPN, SNTG2, SPAG16, SPAG8, SPMIP4, SPTLC1, SRRM1, STIMATE, SUPT20H, TAFAZZIN, TBL1XR1, TC2N, TGFBR2, THAP5, TLE3, TM2D1, TMEM178A, TMEM218, TMEM33, TMLHE, TNRC6A, TOP3B, TRIM46, TRMU, TSNARE1, TSNAXIP1, TTPA, UBE2C, UBE2T, UBE3A, UBXN11, UNC45A, UNC5D, USP16, VEZT, WDR83, XIAP, YDJC, ZC3H14, ZKSCAN5, ZNF214, ZNF248, ZNF30, ZNF334, ZNF415, ZNF419, ZNF484, ZNF519, ZNF567, ZNF655, ZNF7, ZNF706, ZNF875, ZNF92, ZSCAN5A
